Gene lists read by software from the paper's tables and supplementary files (Rummagene). Names were converted to human gene symbols, whatever the organism studied; row order is not kept.

Genes (7): STAT4, STAT3, STAT5A, STAT6, STAT5B, STAT2, STAT1
Column: Table1.docx-1-Gene

Paper: PMC12698600
